Paper: PMC9818822
Source: Rummagene, which extracts columns of genes from supplementary tables. Genes are given as human symbols even where the study used another organism, and not in the table's order.

Column: cancers-15-00177.nxml--Gene_Name; cancers-15-00177.nxml--Protein
Caption: collected from 80 HCs and 73 CRC patients. These quantitative results are summarized in **Table 2**  Concentrations of 14 target proteins in plasma EV samples, as well as CEA in plasma samples, from HCs and CRC patientsng/mL aADAM10ALCAMAPMAPART4CD58CD59CD9ICAM3ITGAMRHAGSELPTSPAN33TSPAN9TTYH3CEA
Genes (14): CD9, ART4, CD58, ICAM3, ITGAM, APMAP, TTYH3, RHAG, TSPAN33, TSPAN9, ALCAM, ADAM10, SELP, CD59
